Paper: PMC11255268
Source: Rummagene, which extracts columns of genes from supplementary tables. Genes are given as human symbols even where the study used another organism, and not in the table's order.

Column: 41598_2024_67558_MOESM1_ESM.docx-1-Timahdite
Genes (39): ADIPOQ, ADORA3, AGTR1, ARNT, ATP5PF, ATP5PO, BTG3, CD53, CLDN1, CP, CRYAA, FCER1A, FCGR1A, FGF12, GATD3, HSD3B1, IFNAR1, IL12A, ITGB2, JAM2, MRPL39, MX1, MX2, NCK1, NUDT16, OVGP1, PDXK, POU1F1, PRKAA2, PSMD4, RNF168, RTP4, SLAMF1, SLAMF9, SOD1, SST, ST6GAL1, UROD, YBX1

Column: 41598_2024_67558_MOESM1_ESM.docx-1-Ouled_Djellal
Genes (27): ADIPOQ, AHSG, ARL4C, ATP1A1, ATP5PF, ATP5PO, CD80, CLDN1, FCER1A, FCGR2B, FCGR3A, FGF12, GSK3B, IFNAR1, IFNAR2, JAM2, NCK1, RABGGTB, RGS4, RTP4, SLAMF9, SLCO2A1, SOD1, SPP2, SST, ST6GAL1, UGT1A1

Column: 41598_2024_67558_MOESM1_ESM.docx-1-D_man
Genes (26): ADIPOQ, AHSG, ARL4C, ATP1A1, ATP5PF, ATP5PO, CD53, CLDN1, CP, FCGR2B, FGF12, GHSR, HSD3B1, IL12RB2, MRPL39, NCK1, PRKAA2, RABGGTB, RCAN1, RGS4, RIT1, RTP4, RXRG, SOD1, SST, ST6GAL1

Column: 41598_2024_67558_MOESM1_ESM.docx-1-BeniGuil
Genes (14): AGTR1, ARNT, ATP5PF, CD1D, CD86, CP, GHSR, IL12A, JAM2, MRPL39, MTERF4, SLAMF1, SLAMF9, SPP2

Column: 41598_2024_67558_MOESM1_ESM.docx-1-Admixed
Genes (49): ADIPOQ, AGTR1, AHSG, ARL4C, ARNT, ATP5PF, ATP5PO, BTG3, CD1D, CD80, CD86, CLDN1, CP, CRYAA, FCER1A, FCGR1A, FCGR2B, FCGR3A, FGF12, GHSR, GJA8, GSK3B, HSD3B1, IFNAR1, IFNAR2, IL12RB2, ITLN1, JAM2, MRPL39, POU1F1, PPIE, PRKAA2, PSMD4, RABGGTB, RCAN1, RGS4, RIT1, RNF168, RRAGC, RTP4, SLAMF1, SLAMF9, SLCO2A1, SOD1, SPP2, SST, ST6GAL1, UGT1A1, UROD

Column: 41598_2024_67558_MOESM1_ESM.docx-1-Common_genes
Genes (14): ADIPOQ, AHSG, ATP5PF, CLDN1, CP, FCER1A, NCK1, PRKAA2, RGS4, RTP4, SLAMF9, SOD1, SST, ST6GAL1

Column: 41598_2024_67558_MOESM1_ESM.docx-2-Admixed; 41598_2024_67558_MOESM1_ESM.docx-2-Beni_Guil; 41598_2024_67558_MOESM1_ESM.docx-2-Dman; 41598_2024_67558_MOESM1_ESM.docx-2-OuledDjellal; 41598_2024_67558_MOESM1_ESM.docx-2-Sardi; and 1 more
Genes (14): CAST, CCL25, ELAVL1, HAND1, HS3ST1, IL12B, IL13, IL4, IL5, IRF1, RACK1, SLC39A3, SQSTM1, ZNF496
